Paper: PMC11254723 (part 2 of 2)
Gene lists read by software from the paper's tables and supplementary files (Rummagene). Names were converted to human gene symbols, whatever the organism studied; row order is not kept.

Column: mmc5.xlsx-DEG_lyso_defects-Gene_ID
Genes (2215): AAAS AADAT AAMDC AARS2 AASS ABHD13 ABHD14A-ACY1 ABHD4 ABHD6 ABLIM1 ABRAXAS2 ABTB2 ACAD9 ACAP3 ACAT2 ACBD5 ACOT1 ACOT9 ACSBG1 ACSS2 ACTR1B ACTR3B ACTR5 ACTR6 ACTR8 ADCK1 ADCY3 ADCY7 ADD1 ADGRB2 ADGRG6 ADGRL1 ADIPOR1 ADM2 ADPRS ADRB2 ADSL AFAP1 AFG2B AFTPH AGA AGO2 AGPAT3 AGRN AHCTF1 AHI1 AHSA1 AIFM1 AK3 AKAP11 AKAP8 AKIRIN2 AKR1A1 AKR7A2 ALDOC ALG13 ALG14 ALKBH5 ALKBH8 ALMS1 ALPK2 AMD1 AMDHD2 AMMECR1 AMMECR1L AMOTL1 AMOTL2 ANAPC1 ANKLE1 ANKRD1 ANKRD13B ANKRD40 ANKS6 ANO6 ANTXR1 ANXA1 ANXA11 AP1M1 AP3D1 AP4E1 AP5B1 AP5M1 AP5Z1 APH1A APLP1 APLP2 APMAP APOO APPL1 AQP1 AQR ARAP3 ARF5 ARF6 ARFIP1 ARFIP2 ARHGAP10 ARHGAP11A ARHGAP29 ARHGAP33 ARHGAP44 ARHGEF2 ARHGEF25 ARHGEF3 ARHGEF7 ARHGEF9 ARK2N ARL10 ARL6IP4 ARMC1 ARMC6 ARMCX2 ARPC3 ARSA ARTN ASAH1 ASB7 ASCC2 ASCC3 ASNS ASNSD1 ASPH ASPNAT ASXL1 ATAD2B ATF4 ATG4C ATG5 ATIC ATL2 ATL3 ATP11B ATP13A3 ATP1A1 ATP2C1 ATP5F1C ATP5IF1 ATP5MC3 ATP6AP1 ATP6V0A2 ATP6V0E2 ATP6V1C2 ATP6V1E1 ATXN2L ATXN7 ATXN7L3 ATXN7L3B AUP1 AUTS2 AVPI1 AZIN1 B3GALNT2 B4GALT1 B4GALT5 BAG2 BAG4 BAG5 BAHD1 BARX1 BAZ1A BCAS2 BCKDK BCL10 BCL9 BCOR BDNF BECN1 BEGAIN BEND3 BGN BID BIN1 BLM BLMH BLOC1S6 BMI1 BMP1 BMP4 BMS1 BNIP3 BOLA3 BPNT2 BRAP BRD4 BRD7 BRI3 BRIX1 BRK1 BROX BRWD3 BSDC1 BST2 BTF3L4 BTN2A2 BTN3A3 BUB1B BUD31 BYSL BZW1 C14orf93 C15orf61 C17orf75 C18orf32 C19orf44 C19orf47 C19orf53 C1D C1GALT1 C1GALT1C1L C1QBP C1QTNF6 C1orf159 C2CD3 C2orf69 C5AR2 C5orf15 C5orf22 C5orf34 C6orf136 C6orf47 C8orf76 C8orf88 CACNA2D1 CACNB3 CACUL1 CAD CADM1 CALU CAMK2D CAMK4 CAMKK2 CAMSAP1 CAMSAP2 CAMTA2 CAPZB CARS1 CARS2 CASC3 CAVIN3 CBL CBR4 CBX2 CBX3 CC2D1B CCDC106 CCDC124 CCDC134 CCDC138 CCDC14 CCDC174 CCDC43 CCDC51 CCDC59 CCDC66 CCDC86 CCDC90B CCDC91 CCDC9B CCL2 CCN2 CCNB1IP1 CCNC CCNJ CCNJL CCNL2 CCNYL1 CCT2 CCT3 CCT4 CCT5 CCT8 CD2BP2 CD63 CD82 CDC16 CDC27 CDC37 CDC42EP2 CDC42SE1 CDC5L CDK11B CDK12 CDK16 CDK17 CDK6 CDKAL1 CDKN1B CDKN1C CDON CDS1 CEBPG CEBPZ CEMP1 CENPV CEP120 CEP126 CEP152 CEP250 CEP290 CEP41 CEP43 CEP72 CEP83 CEP89 CERK CERS2 CFAP73 CFAP97 CFH CGREF1 CHAC1 CHAC2 CHAF1A CHCHD10 CHCHD3 CHCHD4 CHCHD6 CHD1 CHERP CHORDC1 CHPF CHPF2 CHRAC1 CHRNA5 CHST10 CHST7 CIAO1 CILK1 CINP CIRBP CKAP5 CLASP2 CLCN6 CLDN12 CLDN4 CLIC2 CLIP4 CLNS1A CLOCK CLP1 CLPP CLPX CMTM3 CMTM8 CMTR2 CNOT10 CNOT12 CNOT9 CNTD1 COA6 COG4 COL16A1 COL25A1 COL3A1 COMMD9 COPA COPB2 COPE COPRS COPS2 COPS3 COPS7A COPS9 COQ2 COQ3 COQ5 COX10 COX5A COX6C COX7A2 COX7A2L COX7C COXFA4 CPA4 CPM CPPED1 CPSF2 CPSF3 CPT2 CRAT CRB1 CRCP CREB1 CREBL2 CREG1 CREG2 CRIP1 CRIP2 CRYZ CS CSGALNACT1 CSK CSNK1E CSNK1G2 CSNK2A2 CSNK2A3 CTBS CTHRC1 CTIF CTSB CTSD CTTNBP2NL CUL1 CUL2 CUL3 CWC22 CYB5A CYB5R1 CYB5R4 CYB5R5 CYBRD1 CYCS CYP2S1 CYSRT1 CYTH3 CZIB DAAM1 DAB1 DAG1 DAP DARS1 DAXX DBNDD1 DBR1 DCAF1 DCAF12 DCAF13 DCAF15 DCAF17 DCAF4 DCLK2 DDA1 DDAH2 DDN DDOST DDX1 DDX10 DDX18 DDX19A DDX21 DDX27 DDX28 DDX39A DDX3X DDX49 DDX55 DEAF1 DECR2 DENND10 DENR DEPDC1 DEPDC5 DERL3 DESI2 DGCR2 DGKZ DHCR24 DHCR7 DHPS DHRS1 DHRS13 DHX15 DHX30 DHX32 DHX33 DHX34 DHX36 DHX37 DHX57 DHX9 DIABLO DICER1 DIP2B DIS3L DLST DLX2 DMAP1 DMBT1 DMD DNAAF2 DNAAF5 DNAJA2 DNAJA3 DNAJA4 DNAJB1 DNAJB14 DNAJB9 DNAJC10 DNAJC11 DNAJC17 DNAJC9 DND1 DNM1 DNM1L DNM3 DNMT3A DNTTIP2 DOCK4 DOCK5 DOCK6 DOCK7 DOK7 DOLK DPAGT1 DPM2 DPP8 DPY19L1 DPY19L3 DPY30 DRG1 DROSHA DSCC1 DSP DST DTWD1 DTX3L DUSP11 DUSP22 DUSP5 DYM DYNLL2 DYNLRB1 DYRK3 DZIP1 DZIP1L DZIP3 E2F7 EAF1 EARS2 EBAG9 ECE1 ECE2 ECHDC3 ECSIT EDARADD EDC3 EDC4 EEF1E1 EEIG1 EFCAB14 EFEMP1 EFNA5 EFTUD2 EGFR EHBP1L1 EHD1 EHMT2 EIF1 EIF1AX EIF1B EIF2AK3 EIF2B4 EIF2S1 EIF2S2 EIF2S3B EIF3D EIF3E EIF3G EIF4A1 EIF4E2 EIF4EBP1 EIF4EBP2 EIF5A EIF5AL1 ELAVL1 ELFN2 ELL ELOF1 ELOVL1 ELOVL5 ELP2 ELP5 EMC1 EME2 EML2 EMP1 ENO1 ENOPH1 ENOX1 ENOX2 EPB41 EPHA2 EPN1 EPN2 EPS15L1 EPS8L2 ERCC1 ERCC4 ERG ERG28 ERICH1 ERLIN2 ERRFI1 ESS2 ETFA EVA1B EXD2 EXO5 EXOC5 EXOSC10 EXOSC3 EXOSC4 EXOSC5 EYA4 F2R FAAP100 FABP3 FADS2 FAHD1 FAHD2A FAM111A FAM13C FAM156B FAM20B FAM220A FAM229A FAM234B FAM241A FAM32A FAM76A FAM89B FAM91A1 FANCE FARP1 FARS2 FARSA FARSB FASTKD1 FASTKD2 FASTKD3 FASTKD5 FAT4 FBLN1 FBN1 FBRS FBXL19 FBXO22 FBXO43 FBXO45 FBXO7 FBXW5 FCHO2 FCHSD2 FDPS FDX2 FEM1B FGD1 FGFR4 FGFRL1 FHIP2A FIGN FKBP8 FKBP9 FKBPL FMR1 FNBP1L FNDC3B FOCAD FOXA1 FOXK2 FOXO6 FRA10AC1 FRAS1 FSAF1 FSBP FSD1 FTSJ1 FUBP1 FURIN FUS FUT5 FXR2 FYRD1 FYTTD1 G3BP2 GAB2 GABPB1 GABPB2 GABRA3 GABRE GADD45GIP1 GAL GALK2 GALNT1 GALNT10 GALNT11 GALNT3 GAMT GARS1 GAS2L1 GATA2 GATAD2A GBF1 GBP3 GCC1 GCDH GCFC2 GCNT2 GDAP1 GDAP2 GDE1 GDI2 GEMIN5 GEMIN6 GEMIN8 GET3 GFM1 GGCT GHITM GLB1L GLI3 GLIS2 GLRB GLRX2 GLTP GLYR1 GMIP GMNN GNA13 GNG11 GNL3 GNL3L GNPAT GOLGA2 GOLGA8A GPAM GPATCH11 GPATCH3 GPC5 GPD1L GPKOW GPN3 GPR107 GPR135 GPRIN1 GPX1 GPX4 GRAMD1A GRB10 GRWD1 GSDME GSE1 GSK3A GTF2A2 GTF2B GTF2F1 GTF2F2 GTF2H2 GTF2H2C GTF2H4 GTF3C6 GTPBP4 GUK1 H1-2 H2AC7 H2AJ H2BC11 H2BC12 H2BC21 H2BC4 H2BC5 H3-3B H3-5 H3C4 H4C8 HACL2 HAPSTR1 HARS1 HAS2 HAT1 HAUS2 HAUS8 HBS1L HDAC8 HDDC2 HDDC3 HDHD5 HEATR1 HEBP2 HES1 HIBCH HILPDA HIP1 HIVEP2 HLTF HLX HMBS HMCES HMGCS1 HNRNPA1 HNRNPA2B1 HNRNPAB HNRNPC HNRNPCL1 HNRNPL HNRNPM HNRNPU HNRNPUL2 HOMER3 HOOK3 HORMAD1 HPD HPS3 HPS6 HR HS6ST2 HSBP1L1 HSD17B7 HSDL1 HSP90AA1 HSP90AB1 HSPA14 HSPA4 HSPA8 HSPA9 HSPBP1 HSPD1 HSPE1-MOB4 HSPG2 HSPH1 HTATIP2 HTATSF1 HTD2 HTRA1 HYAL3 HYCC2 IBTK ICAM3 ICE1 ICMT IDH3A IDI1 IDS IFI27L1 IFI30 IFI44L IFI6 IFIH1 IFNAR1 IFNAR2-IL10RB IFRD2 IFT122 IFT38 IFT46 IFT74 IGF2BP3 IGFBP4 IGFBP7 IGIP IGSF10 IL10RB IL15 IL17RA IL18BP IL27RA IL4R ILF2 IMP4 IMPA1 IMPDH2 INAFM2 INF2 INPP1 INSIG1 INTS11 INTS15 INTS8 IP6K1 IPO11 IPO7 IPO8 IPPK IQCC IQGAP2 IQSEC1 IRAK2 IRF1 IRF2BP1 IRF3 ISG15 ITCH ITGA4 ITGB4 ITGB5 ITPKB IWS1 JADE2 JAGN1 JAK1 JPH3 JUNB KANK1 KAT2A KAZN KCNAB2 KCNH1 KCNJ12 KCNK1 KCNK15 KCTD11 KCTD13 KCTD14 KCTD15 KCTD3 KCTD6 KDELR1 KDM1B KDM2A KDM2B KDM3A KEAP1 KGD4 KIAA0319L KIAA0753 KIAA0825 KIAA1191 KIDINS220 KIF5B KIF7 KIFBP KIFC2 KIN KITLG KLC2 KLF2 KLF9 KLHL18 KLHL25 KLHL26 KLHL29 KLHL42 KLHL7 KNOP1 KPNB1 KRABD3 KRI1 KRT18 KRT8 KTI12 KXD1 LACC1 LAMA4 LAMB1 LAMC3 LAMTOR5 LAPTM4A LARGE2 LASP1 LATS2 LBH LCMT1 LDLR LDLRAD2 LDLRAD3 LENG1 LENG8 LEO1 LEPR LETM1 LFNG LGALS1 LGR4 LHFPL2 LIAS LIG3 LIMK1 LINS1 LIPA LLGL1 LLPH LMF2 LMO7 LONP2 LOXL1 LOXL4 LPGAT1 LPIN2 LPIN3 LRCH1 LRFN1 LRFN3 LRFN4 LRIF1 LRIG3 LRP10 LRP3 LRP4 LRP5 LRP8 LRPPRC LRRC1 LRRC23 LRRC45 LRRC75A LRRC8A LRRK1 LSM1 LSM14A LSM2 LSM4 LSMEM2 LSS LTV1 LURAP1L LYN LYPLA1 LYPLA2 LYRM4 LYRM7 LYSMD4 LYST LZIC LZTFL1 MACF1 MACROD1 MAD2L1 MADD MAGEA11 MAGEA3 MAGEA6 MAGED2 MAGOHB MAGT1 MAIP1 MALSU1 MAML1 MAN1A2 MANBAL MANEA MANEAL MANF MAOA MAP1S MAP2 MAP2K1 MAP2K2 MAP2K4 MAP2K7 MAP3K1 MAP3K10 MAP3K13 MAP3K4 MAP3K6 MAP3K8 MAP7D2 MAPDA MAPKAPK3 MARCHF8 MARCHF9 MARK4 MARS1 MAST3 MAU2 MBD2 MCCC1 MCEE MCFD2 MCIDAS MCM10 MCOLN1 MCOLN2 MCOLN3 MCTP2 ME3 MECR MED13 MED13L MED16 MED17 MED21 MEF2D MEGF9 MET METAP1 METTL1 METTL13 METTL16 METTL6 METTL8 MEX3A MFN1 MGAT4B MGST1 MGST3 MIA2 MICOS13 MICU2 MID1 MIDN MIF MIGA2 MIOS MIPEP MKNK1 MKRN2 MKS1 MLF2 MLH3 MLKL MLLT1 MLX MOB3B MOCOS MON1A MOV10 MPHOSPH10 MPP2 MPV17L2 MRC2 MREG MRFAP1L1 MRNIP MRPL15 MRPL18 MRPL19 MRPL24 MRPL32 MRPL35 MRPL36 MRPL4 MRPL42 MRPL44 MRPL50 MRPL58 MRPL9 MRPS23 MRPS25 MRPS27 MRPS28 MRPS30 MRPS31 MSL1 MSLN MSMO1 MT1A MTA3 MTAP MTARC2 MTDH MTERF3 MTERF4 MTFR1 MTFR2 MTHFD1L MTHFR MTIF2 MTM1 MTMR12 MTMR6 MTNAP1 MTOR MTPAP MTRF1L MTX2 MUL1 MVB12A MVD MVK MYG1 MYO9A MYOF MYORG MYPOP N4BP3 NAA25 NACC1 NADK NADSYN1 NAF1 NAGA NAIF1 NANP NAP1L4 NARS1 NARS2 NAT14 NBN NCDN NCEH1 NCK2 NCKAP5 NCOA3 NCOA6 NCR3LG1 NCS1 NCSTN NDRG1 NDUFA10 NDUFA13 NDUFAF1 NDUFAF5 NDUFAF6 NDUFAF7 NECTIN1 NECTIN3 NEDD9 NEK4 NELFE NENF NFE2L3 NFIB NFIX NFKBID NGDN NGRN NHEJ1 NHP2 NIBAN2 NIF3L1 NIFK NIPA1 NKAPD1 NKRF NKX3-1 NLE1 NME1 NME4 NME6 NOB1 NOC3L NOC4L NOG NOL11 NOL7 NOL8 NOLC1 NOMO1 NOMO3 NOP10 NOP58 NPC1 NPDC1 NPEPPS NPM1 NR2C2AP NR2F2 NR3C1 NR5A1 NSD3 NSDHL NSF NSMAF NSUN2 NSUN4 NSUN6 NT5C2 NTAQ1 NUBP1 NUCB2 NUCLEOLIN NUDCD1 NUDT15 NUDT16 NUDT22 NUDT8 NUFIP1 NUMB NUP155 NUP35 NUP37 NUP42 NUP43 NUP50 NUP58 NUP88 NUS1 NUTF2 NXNL2 OAZ2 OAZ3 ODR4 OPHN1 ORC2 ORMDL1 OSCP1 OSGIN1 OSMR OSR2 OSTC OTUB1 OTUD5 OTUD6B OTULIN OXNAD1 P3H1 P3H2 PA2G4 PAAF1 PABIR1 PABPC4L PACSIN3 PAFAH1B2 PAICS PAIP1 PAK1IP1 PALS1 PAM PANK2 PANK4 PANX1 PAPOLA PAPSS2 PAQR5 PARG PARP12 PARP14 PARP2 PARP9 PARS2 PARVA PATZ1 PBRM1 PBX2 PBXIP1 PC PCBP1 PCF11 PCGF5 PCSK9 PCYT2 PDCD11 PDCD2 PDCL3 PDE12 PDE1A PDE4B PDE4DIP PDGFRL PDHA1 PDIA4 PDIA5 PDK3 PDS5A PDSS1 PDSS2 PDZD11 PEAK1 PEF1 PELI3 PES1 PEX10 PEX11A PEX11B PEX6 PFAS PFDN6 PFN2 PGBD1 PGD PGK1 PGLS PGM2 PGM2L1 PHACTR4 PHAF1 PHB1 PHB2 PHETA1 PHF14 PHF20L1 PHIP PHLPP2 PHPT1 PIAS1 PIAS3 PIEZO2 PIGG PIK3C2A PIK3CB PILRB PINK1 PITHD1 PITPNC1 PITPNM2 PITRM1 PITX2 PKD2 PKN3 PLA2R1 PLBD2 PLCD3 PLEKHA2 PLEKHA3 PLEKHF1 PLEKHH3 PLIN2 PLK3 PLPP3 PLPP5 PLPPR3 PLSCR4 PLXNA1 PLXNA3 PMP22 PMS1 PMVK PNPLA2 PNPO POC1B PODXL POFUT1 POFUT2 POLG POLK POLR1A POLR1C POLR1D POLR1G POLR2E POLR2K POLR2L POLR3B POLR3E POLR3H POMT1 POP7 PPA1 PPAN PPAN-P2RY11 PPARA PPCS PPID PPIL1 PPL PPM1H PPP1R2 PPP1R3B PPP1R3F PPP2R1A PPP2R3C PPP2R5D PPP2R5E PPP4R1 PPP4R2 PPP4R3A PPT1 PRCP PRDM2 PRDX3 PRELID3A PRELID3B PRICKLE3 PRKACA PRKCD PRKCE PRKCH PRKD3 PRKRIP1 PRMT2 PRMT2IP PRMT3 PROSER1 PRPF3 PRPS1 PRPS2 PRR12 PRR14L PRRT3 PRSS12 PSMA4 PSMB5 PSMD10 PSMD12 PSME3 PSME3IP1 PSME4 PSMG2 PSTPIP2 PTAR1 PTBP3 PTCD3 PTDSS1 PTDSS2 PTEN PTGER2 PTGER4 PTGES3 PTGR3 PTGS1 PTK2 PTP4A1 PTP4A2 PTPN11 PTPN14 PUF60 PUM2 PUS3 PUS7 PWP2 PWWP2B PXK PYROXD2 QSER1 RAB24 RAB29 RAB2A RAB30 RAB34 RAB3A RAB3D RAB5B RAB6B RAB8A RABEP1 RABGAP1L RABGGTB RABL6 RAD17 RAD18 RAD23A RAD23B RAD50 RAD51C RAD54B RAI1 RALA RALGAPB RAMAC RANBP2 RANBP3 RANGRF RAP1B RAP1GAP2 RAPGEF1 RARRES2 RAVER1 RAVER2 RB1CC1 RBBP5 RBFA RBIS RBM17 RBM18 RBM19 RBM3 RBM34 RBM45 RBM6 RBMS3 RBMX RBMX2 RBSN RC3H1 RCN1 RCOR1 RECK REPS1 RER1 RERE RERG REXO1 RFNG RFT1 RFX1 RFX7 RFXANK RFXAP RGMB RHOBTB3 RHOT1 RIBC2 RICTOR RIF1 RIOK1 RIOK3 RIPK2 RNASEH1 RNASEH2B RNF111 RNF139 RNF14 RNF145 RNF146 RNF207 RNF214 RNF227 RNF26 RNF34 RNF40 RNF8 ROCK1 RPAP1 RPAP2 RPF1 RPGRIP1L RPL14 RPL17-C18orf32 RPL18A RPL22L1 RPL29 RPL30 RPL31 RPL32 RPL36AL RPL37A RPL4 RPL5 RPL9 RPP38 RPP40 RPS11 RPS13 RPS27A RPS28 RPS6KA2 RPS7 RPUSD2 RPUSD4 RREB1 RRN3 RRP12 RRP36 RRP8 RRP9 RRS1 RSAD1 RSL1D1 RSPH9 RSRP1 RTCB RTKN RTKN2 RTL8B RTN2 RTN3 RTN4IP1 RUMY2 RWDD1 RXYLT1 S100A2 SAAL1 SACK1B SACK1G SACM1L SACS SAMD1 SAMD10 SAMD4B SAMM50 SAMTOR SAP130 SAR1A SBF1 SCAMP4 SCAP SCARA3 SCARB1 SCCPDH SCFD1 SCLT1 SCLY SCPEP1 SCYL3 SDAD1 SDF2L1 SDF4 SDHAF1 SDHAF4 SEC23IP SEC24B SEC31A SEC61A1 SEC61A2 SELENOI SELENOM SELENOO SELENOW SEMA3A SEMA3C SEMA3D SEMA6B SENP2 SENP3 SENP6 SEPHS1 SEPTIN6 SERBP1 SERINC2 SERPINB5 SERPINB9 SERPINI1 SERTAD1 SESTD1 SETD2 SF3B3 SF3B4 SF3B5 SFMBT1 SFT2D1 SFXN2 SFXN5 SGO2 SH3PXD2A SH3RF2 SH3TC1 SHMT2 SHPRH SHQ1 SHROOM1 SHROOM3 SIDT2 SIN3B SINHCAF SIPA1 SIRAL1 SIRT6 SKA2 SKAP2 SKI SKIC8 SLAIN1 SLC12A9 SLC15A4 SLC16A1 SLC18B1 SLC19A2 SLC20A1 SLC23A3 SLC25A11 SLC25A12 SLC25A13 SLC25A15 SLC25A16 SLC25A17 SLC25A25 SLC25A32 SLC25A35 SLC25A39 SLC27A4 SLC29A3 SLC2A1 SLC2A4RG SLC2A6 SLC30A6 SLC30A7 SLC35A2 SLC35E1 SLC35F2 SLC35G2 SLC38A5 SLC39A10 SLC39A13 SLC39A6 SLC44A2 SLC45A3 SLC48A1 SLC4A1AP SLC4A7 SLC50A1 SLC66A1 SLC8B1 SLC9B2 SLC9D1 SLCO2A1 SLFN12 SLMAP SLTM SLX4 SMARCA2 SMARCA4 SMARCAD1 SMARCB1 SMCHD1 SMG7 SMG8 SMIM7 SMIM8 SMYD3 SNAI2 SNAPC3 SND1 SNIP1 SNRPB2 SNRPN SNTA1 SNW1 SNX30 SNX5 SORL1 SOS1 SOWAHC SOX18 SP110 SPAG16 SPAG9 SPAST SPATA21 SPATC1L SPC25 SPCS1 SPECC1 SPECC1L SPEN SPG21 SPINK13 SPR SPRY2 SPSB2 SPTAN1 SPTLC2 SQLE SRC SRFBP1 SRP14 SRP19 SRPK2 SRRD SRRM1 SRSF1 SRSF3 SRSF7 SS18L2 SSBP4 SSC5D SSR2 SSX2IP ST13 ST3GAL1 STAM STARD10 STARD7 STEEP1 STIL STIMATE-MUSTN1 STIP1 STK24 STK3 STK33 STK35 STMN3 STRAP STRIP2 STRN STS STX10 STX1A STX8 STXBP1 STYXL1 SUB1 SUCLA2 SUCO SUFU SUGP1 SUGT1 SUMO2 SUN2 SUPT3H SUPT4H1 SUPV3L1 SURF4 SUV39H2 SWSAP1 SYNCRIP SYNE1 SYNJ2BP SYNPO2 SYTL4 SZRD1 SZT2 TACSTD2 TAF11 TAF12 TAF1B TAF1D TAF2 TAF3 TAF5L TAMM41 TANC2 TANGO6 TAPBPL TARS1 TARS2 TASOR TASOR2 TBC1D10B TBC1D14 TBC1D16 TBC1D2 TBC1D22B TBC1D31 TBC1D5 TBC1D9B TBCC TBKBP1 TBX3 TCEA1 TCF25 TCP1 TCTA TDP1 TDRD3 TDRD7 TEAD2 TEK TENT4B TERF1 TERF2IP TET3 TFB1M TFB2M TFCP2 TFDP1 TFEB TFIP11 TFPI2 TGFB1 TGFB2 TGFBR2 TGIF2 THADA THAP11 THAP2 THEM6 THRAP3 THUMPD3 THYN1 TIGAR TIMM17A TIMM22 TIMM23B TIMM9 TIMP2 TIPIN TIPRL TIRAP TLE4 TLE5 TLK2 TLR6 TM2D1 TM7SF2 TMBIM6 TMED5 TMED9 TMEM109 TMEM117 TMEM147 TMEM14A TMEM161A TMEM177 TMEM181 TMEM219 TMEM222 TMEM234 TMEM25 TMEM259 TMEM260 TMEM268 TMEM35B TMEM39A TMEM47 TMEM50A TMEM59 TMEM64 TMEM68 TMEM69 TMEM70 TMEM81 TMEM97 TNNC1 TNS1 TNS2 TNS3 TOMM22 TOMM40 TOMM6 TONSL TOP1MT TOP2A TOP2B TOP6BL TP53RK TPCN1 TPGS1 TPRA1 TPRG1L TPRKB TPST1 TRA2A TRAIP TRAK2 TRAPPC10 TRIM16 TRIM2 TRIM27 TRIM39-RPP21 TRIP10 TRIP4 TRIR TRMT1 TRMT10C TRMT112 TRMT13 TRMT44 TRMT6 TRMT61B TRNAU1AP TRNT1 TRPM4 TSC1 TSFM TSLIG2 TSN TSR2 TTBK2 TTC13 TTC23 TTC27 TTC5 TTC7B TTK TTL TTLL12 TUBD1 TUBGCP4 TUFM TULP3 TWNK TXLNA TXNDC12 TYRO3 TYW2 TYW3 UBA2 UBA52 UBAP2L UBC UBE2E1 UBE2H UBE2I UBE2V2 UBFD1 UBIAD1 UBL5 UBP1 UBQLN4 UBR1 UBR4 UBR5 UBTF UBXN11 UBXN6 UCHL1 UCP2 UMPS UNC119 UNC93B1 UPF1 UPF2 UPF3A UPP1 UPRT UQCC4 UQCC6 UQCRB UQCRC1 UQCRC2 URB2 URGCP URI1 UROD USE1 USP1 USP16 USP24 USP25 USP3 USP36 USP39 USP42 USP46 USP48 USP7 USP8 UTP14A UTP14C UTP15 UTP20 UTP6 UXT VAMP1 VAMP2 VARS1 VCPKMT VDAC1 VDAC3 VDR VIRMA VMA12 VPS18 VPS4A VRK2 WAC WARS1 WBP4 WDCP WDFY1 WDR12 WDR25 WDR36 WDR45B WDR46 WDR47 WDR54 WDR75 WDR82 WDR91 WDSUB1 WDTC1 WFDC1 WIZ WNT10B WNT9A WRAP53 WSB2 XAB2 XK XPA XPO1 XPO5 XPOT YARS2 YIF1B YJEFN3 YME1L1 YY1 ZBED11 ZBED4 ZBTB12 ZBTB24 ZBTB34 ZBTB43 ZBTB48 ZBTB9 ZC3H12A ZC3H13 ZC3H15 ZC3H18 ZC3H3 ZC3H8 ZCCHC4 ZCRB1 ZDHHC3 ZFAND6 ZFP36 ZFP36L1 ZFR ZHX1 ZHX1-C8orf76 ZHX2 ZNF106 ZNF107 ZNF142 ZNF202 ZNF213 ZNF22 ZNF222 ZNF226 ZNF251 ZNF254 ZNF268 ZNF277 ZNF30 ZNF317 ZNF319 ZNF331 ZNF337 ZNF34 ZNF358 ZNF432 ZNF468 ZNF485 ZNF507 ZNF518A ZNF530 ZNF532 ZNF558 ZNF561 ZNF562 ZNF567 ZNF586 ZNF609 ZNF622 ZNF623 ZNF629 ZNF644 ZNF653 ZNF672 ZNF687 ZNF689 ZNF696 ZNF706 ZNF710 ZNF74 ZNF747 ZNF765 ZNF770 ZNF823 ZNF830 ZNF84 ZNF860 ZNF875 ZNRF3 ZRANB1 ZSCAN12 ZSCAN21 ZSCAN26 ZSCAN29 ZSWIM5 ZUP1 ZWILCH ZXDB ZXDC

Column: mmc5.xlsx-DEG_lyso_defects-Gene_Symbol
Genes (2237): AAAS AADAT AAMDC AARS2 AASS ABHD13 ABHD14A-ACY1 ABHD4 ABHD6 ABLIM1 ABRAXAS2 ABTB2 ACAD9 ACAP3 ACAT2 ACBD5 ACOT1 ACOT9 ACSBG1 ACSS2 ACTR1B ACTR3B ACTR5 ACTR6 ACTR8 ADCK1 ADCY3 ADCY7 ADD1 ADGRB2 ADGRG6 ADGRL1 ADIPOR1 ADM2 ADPRS ADRB2 ADSL AFAP1 AFG2B AFTPH AGA AGO2 AGPAT3 AGRN AHCTF1 AHI1 AHSA1 AIFM1 AK3 AKAP11 AKAP8 AKIRIN2 AKR1A1 AKR7A2 ALDOC ALG13 ALG14 ALKBH5 ALKBH8 ALMS1 ALPK2 AMD1 AMDHD2 AMMECR1 AMMECR1L AMOTL1 AMOTL2 ANAPC1 ANKLE1 ANKRD1 ANKRD13B ANKRD40 ANKS6 ANO6 ANTXR1 ANXA1 ANXA11 AP1M1 AP3D1 AP4E1 AP5B1 AP5M1 AP5Z1 APH1A APLP1 APLP2 APMAP APOO APPL1 AQP1 AQR ARAP3 ARF5 ARF6 ARFIP1 ARFIP2 ARHGAP10 ARHGAP11A ARHGAP23 ARHGAP29 ARHGAP33 ARHGAP44 ARHGEF2 ARHGEF25 ARHGEF3 ARHGEF7 ARHGEF9 ARK2N ARL10 ARL6IP4 ARMC1 ARMC6 ARMCX2 ARPC3 ARSA ARTN ASAH1 ASB7 ASCC2 ASCC3 ASNS ASNSD1 ASPH ASPNAT ASXL1 ATAD2B ATF4 ATG4C ATG5 ATIC ATL2 ATL3 ATP11B ATP13A3 ATP1A1 ATP2C1 ATP5F1C ATP5IF1 ATP5MC3 ATP6AP1 ATP6V0A2 ATP6V0E2 ATP6V1C2 ATP6V1E1 ATXN2L ATXN7 ATXN7L3 ATXN7L3B AUP1 AUTS2 AVPI1 AZIN1 B3GALNT2 B4GALT1 B4GALT5 BAG2 BAG4 BAG5 BAHD1 BARX1 BAZ1A BCAS2 BCKDK BCL10 BCL9 BCOR BDNF BECN1 BEGAIN BEND3 BGN BID BIN1 BLM BLMH BLOC1S6 BMI1 BMP1 BMP4 BMS1 BNIP3 BOLA3 BPNT2 BRAP BRD4 BRD7 BRI3 BRIX1 BRK1 BROX BRWD3 BSDC1 BST2 BTF3L4 BTN2A2 BTN3A3 BUB1B BUD31 BYSL BZW1 C14orf93 C15orf61 C17orf75 C18orf32 C19orf44 C19orf47 C19orf53 C1D C1GALT1 C1QBP C1QTNF6 C1orf159 C2CD3 C2orf69 C5AR2 C5orf15 C5orf22 C5orf34 C6orf136 C6orf47 C8orf76 CACNA2D1 CACNB3 CACUL1 CAD CADM1 CALU CAMK2D CAMK4 CAMKK2 CAMSAP1 CAMSAP2 CAMTA2 CAPZB CARS1 CARS2 CASC3 CAVIN3 CBL CBR4 CBX2 CBX3 CC2D1B CCDC106 CCDC124 CCDC134 CCDC138 CCDC14 CCDC174 CCDC43 CCDC51 CCDC59 CCDC66 CCDC86 CCDC90B CCDC91 CCDC9B CCL2 CCN2 CCNB1IP1 CCNC CCNJ CCNJL CCNL2 CCNYL1 CCT2 CCT3 CCT4 CCT5 CCT8 CD2BP2 CD63 CD82 CDC16 CDC27 CDC37 CDC42EP2 CDC42SE1 CDC5L CDK11B CDK12 CDK16 CDK17 CDK6 CDKAL1 CDKN1B CDKN1C CDON CDS1 CEBPG CEBPZ CEMP1 CENPV CEP120 CEP126 CEP152 CEP250 CEP290 CEP41 CEP43 CEP72 CEP83 CEP89 CERK CERS2 CFAP73 CFAP97 CFH CGREF1 CHAC1 CHAC2 CHAF1A CHCHD10 CHCHD3 CHCHD4 CHCHD6 CHD1 CHERP CHORDC1 CHPF CHPF2 CHRAC1 CHRNA5 CHST10 CHST7 CIAO1 CILK1 CINP CIRBP CKAP5 CLASP2 CLCN6 CLDN12 CLDN4 CLIC2 CLIP4 CLNS1A CLOCK CLP1 CLPP CLPX CMTM3 CMTM8 CMTR2 CNOT10 CNOT12 CNOT9 CNTD1 COA6 COG4 COL16A1 COL25A1 COL3A1 COMMD9 COPA COPB2 COPE COPRS COPS2 COPS3 COPS7A COPS9 COQ2 COQ3 COQ5 COX10 COX5A COX6C COX7A2 COX7A2L COX7C COXFA4 CPA4 CPM CPPED1 CPSF2 CPSF3 CPT2 CRAT CRB1 CRCP CREB1 CREBL2 CREG1 CREG2 CRIP1 CRIP2 CRYZ CS CSGALNACT1 CSK CSNK1E CSNK1G2 CSNK2A2 CSNK2A3 CTBS CTHRC1 CTIF CTSB CTSD CTTNBP2NL CUL1 CUL2 CUL3 CWC22 CYB5A CYB5R1 CYB5R4 CYB5R5 CYBRD1 CYCS CYFIP1 CYP2S1 CYSRT1 CYTH3 CZIB DAAM1 DAB1 DAG1 DAP DARS1 DAXX DBNDD1 DBR1 DCAF1 DCAF12 DCAF13 DCAF15 DCAF17 DCAF4 DCLK2 DCP1A DDA1 DDAH2 DDN DDOST DDX1 DDX10 DDX18 DDX19A DDX21 DDX27 DDX28 DDX39A DDX3X DDX49 DDX52 DDX55 DEAF1 DECR2 DENND10 DENR DEPDC1 DEPDC5 DERL3 DESI2 DGCR2 DGKZ DHCR24 DHCR7 DHPS DHRS1 DHRS13 DHX15 DHX30 DHX32 DHX33 DHX34 DHX36 DHX37 DHX57 DHX9 DIABLO DICER1 DIP2B DIS3L DLST DLX2 DMAP1 DMBT1 DMD DNAAF2 DNAAF5 DNAJA2 DNAJA3 DNAJA4 DNAJB1 DNAJB14 DNAJB9 DNAJC10 DNAJC11 DNAJC17 DNAJC9 DND1 DNM1 DNM1L DNM3 DNMT3A DNTTIP2 DOCK4 DOCK5 DOCK6 DOCK7 DOK7 DOLK DPAGT1 DPM2 DPP8 DPY19L1 DPY19L3 DPY30 DRG1 DROSHA DSCC1 DSP DST DTWD1 DTX3L DUSP11 DUSP22 DUSP5 DYM DYNLL2 DYNLRB1 DYRK3 DZIP1 DZIP1L DZIP3 E2F7 EAF1 EARS2 EBAG9 ECE1 ECE2 ECHDC3 ECSIT EDARADD EDC3 EDC4 EEF1E1 EEIG1 EFCAB14 EFEMP1 EFNA5 EFTUD2 EGFR EHBP1L1 EHD1 EHMT2 EIF1 EIF1AX EIF1B EIF2AK3 EIF2B4 EIF2S1 EIF2S2 EIF2S3B EIF3D EIF3E EIF3G EIF4A1 EIF4E2 EIF4EBP1 EIF4EBP2 EIF5A EIF5AL1 ELAVL1 ELFN2 ELL ELOF1 ELOVL1 ELOVL5 ELP2 ELP5 EMC1 EME2 EML2 EMP1 ENO1 ENOPH1 ENOX1 ENOX2 EPB41 EPHA2 EPN1 EPN2 EPS15L1 EPS8L2 ERCC1 ERCC4 ERG ERG28 ERICH1 ERLIN2 ERRFI1 ESS2 ETFA EVA1B EXD2 EXO5 EXOC5 EXOSC10 EXOSC3 EXOSC4 EXOSC5 EYA4 F2R F8A1 F8A3 FAAP100 FABP3 FADS2 FAHD1 FAHD2A FAM111A FAM13C FAM156B FAM20B FAM220A FAM229A FAM234B FAM241A FAM32A FAM76A FAM89B FAM91A1 FANCE FARP1 FARS2 FARSA FARSB FASTKD1 FASTKD2 FASTKD3 FASTKD5 FAT4 FBLN1 FBN1 FBRS FBXL19 FBXO22 FBXO43 FBXO45 FBXO7 FBXW5 FCHO2 FCHSD2 FDPS FDX2 FEM1B FGD1 FGFR4 FGFRL1 FHIP2A FIGN FKBP8 FKBP9 FKBPL FMR1 FNBP1L FNDC3B FOCAD FOXA1 FOXK2 FOXO6 FRA10AC1 FRAS1 FSAF1 FSBP FSD1 FTSJ1 FUBP1 FURIN FUS FUT5 FXR2 FYRD1 FYTTD1 G3BP2 GAB2 GABPB1 GABPB2 GABRA3 GABRE GADD45GIP1 GAL GALK2 GALNT1 GALNT10 GALNT11 GALNT3 GAMT GAS2L1 GATA2 GATAD2A GBF1 GBP3 GCC1 GCDH GCFC2 GCNT2 GDAP1 GDAP2 GDE1 GDI2 GEMIN5 GEMIN6 GEMIN8 GET3 GFM1 GGCT GHITM GLB1L GLI3 GLIS2 GLRB GLRX2 GLTP GLYR1 GMIP GMNN GNA13 GNG11 GNL3 GNL3L GNPAT GOLGA2 GOLGA8A GPAM GPATCH11 GPATCH3 GPC5 GPD1L GPHRB GPKOW GPN3 GPR107 GPR135 GPRIN1 GPX1 GPX4 GRAMD1A GRB10 GRWD1 GSDME GSE1 GSK3A GTF2A2 GTF2B GTF2F1 GTF2F2 GTF2H2 GTF2H2C GTF2H4 GTF3C6 GTPBP4 GUK1 H1-2 H2AC18 H2AC19 H2AC7 H2AC8 H2AJ H2BC11 H2BC12 H2BC21 H2BC5 H3-3B H3-5 H3C4 H4C14 H4C15 H4C8 HACL2 HAPSTR1 HARS1 HAS2 HAT1 HAUS2 HAUS8 HBS1L HDAC8 HDDC2 HDDC3 HDHD5 HEATR1 HEBP2 HES1 HIBCH HILPDA HIP1 HIVEP2 HLTF HLX HMBS HMCES HMGCS1 HNRNPA1 HNRNPA2B1 HNRNPAB HNRNPC HNRNPCL1 HNRNPL HNRNPM HNRNPU HNRNPUL2 HOMER3 HOMEZ HOOK3 HORMAD1 HPD HPS3 HPS6 HR HS6ST2 HSBP1L1 HSD17B7 HSDL1 HSP90AA1 HSP90AB1 HSPA14 HSPA4 HSPA8 HSPA9 HSPBP1 HSPD1 HSPE1-MOB4 HSPG2 HSPH1 HTATIP2 HTATSF1 HTRA1 HYAL3 HYCC2 IBTK ICAM3 ICE1 ICMT IDH3A IDI1 IDS IER3IP1 IFI27L1 IFI30 IFI44L IFI6 IFIH1 IFNAR1 IFRD2 IFT122 IFT38 IFT46 IFT74 IGF2BP3 IGFBP4 IGFBP7 IGIP IGSF10 IL10RB IL15 IL17RA IL18BP IL27RA IL4R ILF2 IMP4 IMPA1 IMPDH2 INAFM2 INF2 INPP1 INSIG1 INTS11 INTS15 INTS8 IP6K1 IPO11 IPO7 IPO8 IPPK IQCC IQGAP2 IQSEC1 IRAK2 IRF1 IRF2BP1 IRF3 ISG15 ITCH ITGA4 ITGB4 ITGB5 ITPKB IWS1 JADE2 JAGN1 JAK1 JPH3 JUNB KANK1 KAT2A KAZN KCNAB2 KCNH1 KCNJ12 KCNK1 KCNK15 KCTD11 KCTD13 KCTD14 KCTD15 KCTD3 KCTD6 KDELR1 KDM1B KDM2A KDM2B KDM3A KEAP1 KGD4 KIAA0319L KIAA0753 KIAA0825 KIAA1191 KIDINS220 KIF5B KIF7 KIFBP KIFC2 KIN KITLG KLC2 KLF2 KLF9 KLHL18 KLHL23 KLHL25 KLHL26 KLHL29 KLHL42 KLHL7 KNOP1 KPNB1 KRABD3 KRI1 KRT18 KRT222 KRT8 KTI12 KXD1 LACC1 LAMA4 LAMB1 LAMC3 LAMTOR5 LAPTM4A LARGE2 LASP1 LATS2 LBH LCMT1 LDLR LDLRAD2 LDLRAD3 LENG1 LENG8 LEO1 LEPR LETM1 LFNG LGALS1 LGR4 LHFPL2 LIAS LIG3 LIMK1 LINS1 LIPA LLGL1 LLPH LMF2 LMO7 LONP2 LOXL1 LOXL4 LPGAT1 LPIN2 LPIN3 LRCH1 LRFN1 LRFN3 LRFN4 LRIF1 LRIG3 LRP10 LRP3 LRP4 LRP5 LRP8 LRPPRC LRRC1 LRRC23 LRRC45 LRRC75A LRRC8A LRRK1 LSM1 LSM14A LSM2 LSM4 LSMEM2 LSS LTV1 LURAP1L LYN LYPLA1 LYPLA2 LYRM4 LYRM7 LYSMD4 LYST LZIC LZTFL1 MACF1 MACROD1 MAD2L1 MADD MAGEA11 MAGEA3 MAGEA6 MAGED2 MAGOHB MAGT1 MALSU1 MAML1 MAN1A2 MANBAL MANEA MANEAL MANF MAOA MAP1S MAP2 MAP2K1 MAP2K2 MAP2K4 MAP2K7 MAP3K1 MAP3K10 MAP3K13 MAP3K4 MAP3K6 MAP3K8 MAP7D2 MAPDA MAPKAPK3 MARK4 MAST3 MAU2 MBD2 MCCC1 MCEE MCFD2 MCIDAS MCM10 MCOLN1 MCOLN2 MCOLN3 MCTP2 ME3 MECR MED13 MED13L MED16 MED17 MED21 MED6 MEF2D MEGF9 MET METAP1 METTL1 METTL13 METTL16 METTL6 METTL8 MEX3A MFN1 MGAT4B MGST1 MGST3 MIA2 MICOS13 MICU2 MID1 MIDN MIF MIGA2 MIOS MIPEP MKNK1 MKRN2 MKS1 MLF2 MLH3 MLKL MLLT1 MLX MOB3B MOCOS MON1A MOV10 MPHOSPH10 MPP2 MPV17L2 MRC2 MREG MRFAP1L1 MRM1 MRNIP MRPL15 MRPL18 MRPL19 MRPL24 MRPL32 MRPL35 MRPL36 MRPL4 MRPL42 MRPL44 MRPL50 MRPL58 MRPL9 MRPS17 MRPS23 MRPS25 MRPS27 MRPS28 MRPS30 MRPS31 MSL1 MSLN MSMO1 MT1A MTA3 MTAP MTDH MTERF3 MTERF4 MTFR1 MTFR2 MTHFD1L MTHFR MTIF2 MTM1 MTMR12 MTMR6 MTNAP1 MTOR MTPAP MTRF1L MTX2 MUL1 MVB12A MVD MVK MYG1 MYO9A MYOF MYORG MYPOP N4BP3 NAA25 NAA60 NACC1 NADK NADSYN1 NAF1 NAGA NAIF1 NANP NAP1L4 NARS1 NARS2 NAT14 NBN NCDN NCEH1 NCK2 NCKAP5 NCOA3 NCOA6 NCR3LG1 NCS1 NCSTN NDRG1 NDUFA10 NDUFA13 NDUFAF1 NDUFAF5 NDUFAF6 NDUFAF7 NECTIN1 NECTIN3 NEDD9 NEK4 NELFE NENF NFE2L3 NFIB NFIX NFKBID NGDN NGRN NHEJ1 NHP2 NIBAN2 NIF3L1 NIFK NIPA1 NKAPD1 NKRF NKX3-1 NLE1 NME1 NME4 NME6 NOB1 NOC3L NOC4L NOG NOL11 NOL7 NOL8 NOLC1 NOMO1 NOMO2 NOMO3 NOP10 NOP58 NPC1 NPDC1 NPEPPS NPM1 NR2C2AP NR2F2 NR3C1 NR5A1 NSD3 NSDHL NSF NSMAF NSUN2 NSUN4 NSUN6 NT5C2 NTAQ1 NUBP1 NUCB2 NUCLEOLIN NUDCD1 NUDT15 NUDT16 NUDT22 NUDT8 NUFIP1 NUMB NUP155 NUP35 NUP37 NUP42 NUP43 NUP50 NUP58 NUP88 NUS1 NUTF2 NXNL2 OAZ2 OAZ3 ODR4 OPHN1 ORC2 ORMDL1 OSCP1 OSGIN1 OSMR OSR2 OSTC OTUB1 OTUD5 OTUD6B OTULIN OXNAD1 P3H1 P3H2 PA2G4 PAAF1 PABIR1 PABPC4L PACSIN3 PAFAH1B2 PAGR1 PAICS PAIP1 PAK1IP1 PALS1 PAM PANK2 PANK4 PANX1 PAPOLA PAPSS2 PAQR5 PARG PARP12 PARP14 PARP2 PARP9 PARS2 PARVA PATZ1 PBRM1 PBX2 PBXIP1 PC PCBP1 PCF11 PCGF2 PCGF5 PCSK9 PCYT2 PDCD11 PDCD2 PDCL3 PDE12 PDE1A PDE4B PDE4DIP PDGFRL PDHA1 PDIA4 PDIA5 PDK3 PDS5A PDSS1 PDSS2 PDZD11 PEAK1 PEF1 PELI3 PES1 PEX10 PEX11A PEX11B PEX6 PFAS PFDN6 PFN2 PGBD1 PGD PGK1 PGLS PGM2 PGM2L1 PHACTR4 PHAF1 PHB1 PHB2 PHETA1 PHF14 PHF20L1 PHIP PHLPP2 PHPT1 PIAS1 PIAS3 PIEZO2 PIGG PIK3C2A PIK3CB PILRB PINK1 PITHD1 PITPNC1 PITPNM2 PITRM1 PITX2 PKD2 PKN3 PLA2R1 PLBD2 PLCD3 PLEKHA2 PLEKHA3 PLEKHF1 PLEKHH3 PLIN2 PLK3 PLPP3 PLPP5 PLPPR3 PLSCR4 PLXNA1 PLXNA3 PMP22 PMS1 PMS2 PMVK PNPLA2 PNPO POC1B PODXL POFUT1 POFUT2 POLG POLK POLR1A POLR1C POLR1D POLR1G POLR2E POLR2K POLR2L POLR3B POLR3E POLR3H POMT1 POP7 PPA1 PPAN PPAN-P2RY11 PPARA PPCS PPID PPIL1 PPL PPM1H PPP1R2 PPP1R3B PPP1R3F PPP2R1A PPP2R3C PPP2R5D PPP2R5E PPP4R1 PPP4R2 PPP4R3A PPP4R3B PPT1 PRAG1 PRCP PRDM2 PRDX3 PRELID3A PRELID3B PRICKLE3 PRICKLE4 PRKACA PRKCD PRKCE PRKCH PRKD3 PRKRIP1 PRMT2 PRMT2IP PRMT3 PROSER1 PRPF3 PRPS1 PRPS2 PRR12 PRR14L PRRT3 PRSS12 PSMA4 PSMB5 PSMD10 PSMD12 PSME3 PSME3IP1 PSME4 PSMG2 PSTPIP2 PTAR1 PTBP3 PTCD3 PTDSS1 PTDSS2 PTEN PTGER2 PTGER4 PTGES3 PTGR3 PTGS1 PTK2 PTP4A1 PTP4A2 PTPN11 PTPN14 PUF60 PUM2 PUS3 PUS7 PWP2 PWWP2B PXK PYROXD2 QSER1 RAB24 RAB29 RAB2A RAB30 RAB34 RAB3A RAB3D RAB5B RAB6B RAB8A RABEP1 RABGAP1L RABGGTB RABL6 RAD17 RAD18 RAD23A RAD23B RAD50 RAD51C RAD54B RAI1 RALA RALGAPB RAMAC RANBP2 RANBP3 RANGRF RAP1B RAP1GAP2 RAPGEF1 RARRES2 RAVER1 RAVER2 RB1CC1 RBBP5 RBFA RBIS RBM15B RBM17 RBM18 RBM19 RBM3 RBM34 RBM45 RBM6 RBM8A RBMS3 RBMX RBMX2 RBSN RC3H1 RCN1 RCOR1 RECK REPS1 RER1 RERE RERG REXO1 RFNG RFT1 RFX1 RFX7 RFXANK RFXAP RGMB RHOBTB3 RHOT1 RIBC2 RICTOR RIF1 RIOK1 RIOK3 RIPK2 RNASEH1 RNASEH2B RNF111 RNF115 RNF139 RNF14 RNF145 RNF146 RNF207 RNF214 RNF26 RNF34 RNF40 RNF8 ROCK1 RPAP1 RPAP2 RPF1 RPGRIP1L RPL14 RPL17-C18orf32 RPL18A RPL22L1 RPL29 RPL30 RPL31 RPL32 RPL36AL RPL37A RPL4 RPL5 RPL9 RPP14 RPP38 RPP40 RPS11 RPS13 RPS27A RPS28 RPS6KA2 RPS7 RPUSD2 RPUSD4 RREB1 RRN3 RRP12 RRP36 RRP8 RRP9 RRS1 RSAD1 RSL1D1 RSPH9 RSRP1 RTCB RTKN RTKN2 RTL8B RTN2 RTN3 RTN4IP1 RUMY2 RWDD1 RXYLT1 S100A2 SAAL1 SACK1B SACK1G SACM1L SACS SAMD1 SAMD10 SAMD4B SAMM50 SAMTOR SAP130 SAR1A SBF1 SCAMP4 SCAP SCARA3 SCARB1 SCCPDH SCFD1 SCLT1 SCLY SCO2 SCPEP1 SCYL3 SDAD1 SDF2L1 SDF4 SDHAF1 SDHAF4 SDHD SEC22B SEC23IP SEC24B SEC31A SEC61A1 SEC61A2 SELENOI SELENOM SELENOO SELENOW SEMA3A SEMA3C SEMA3D SEMA6B SENP2 SENP3 SENP6 SEPHS1 SERBP1 SERINC2 SERPINB5 SERPINB9 SERPINI1 SERTAD1 SESTD1 SETD2 SF3B3 SF3B4 SF3B5 SFMBT1 SFT2D1 SFXN2 SFXN5 SGO2 SH3PXD2A SH3RF2 SH3TC1 SHMT2 SHPK SHPRH SHQ1 SHROOM1 SHROOM3 SIDT2 SIN3B SINHCAF SIPA1 SIRAL1 SIRT6 SKA2 SKAP2 SKI SKIC8 SLAIN1 SLC12A4 SLC12A9 SLC15A4 SLC16A1 SLC18B1 SLC19A2 SLC20A1 SLC23A3 SLC25A11 SLC25A12 SLC25A13 SLC25A15 SLC25A16 SLC25A17 SLC25A25 SLC25A32 SLC25A35 SLC25A39 SLC27A4 SLC29A3 SLC2A1 SLC2A4RG SLC2A6 SLC30A6 SLC30A7 SLC35A2 SLC35E1 SLC35F2 SLC35G2 SLC38A5 SLC39A10 SLC39A13 SLC39A6 SLC44A2 SLC45A3 SLC48A1 SLC4A1AP SLC4A7 SLC50A1 SLC66A1 SLC8B1 SLC9B2 SLC9D1 SLCO2A1 SLFN12 SLMAP SLTM SLX4 SMARCA2 SMARCA4 SMARCAD1 SMARCB1 SMCHD1 SMG7 SMG8 SMIM7 SMIM8 SMYD3 SNAI2 SNAPC3 SND1 SNIP1 SNRPB2 SNRPN SNTA1 SNW1 SNX30 SNX5 SORL1 SOS1 SOWAHC SOX18 SP110 SPAG16 SPAG9 SPAST SPATA21 SPATC1L SPC25 SPCS1 SPECC1 SPECC1L SPEN SPG21 SPINK13 SPR SPRY2 SPSB2 SPTAN1 SPTLC2 SQLE SRC SRFBP1 SRP14 SRP19 SRPK2 SRRD SRRM1 SRSF1 SRSF3 SRSF7 SS18L2 SSBP4 SSC5D SSR2 SSX2IP ST13 ST3GAL1 STAM STARD10 STARD7 STEEP1 STIL STIMATE-MUSTN1 STIP1 STK24 STK3 STK33 STK35 STMN3 STRAP STRIP2 STRN STS STX10 STX1A STX8 STXBP1 STYXL1 SUB1 SUCLA2 SUCO SUFU SUGP1 SUGT1 SUMO2 SUN2 SUPT3H SUPT4H1 SUPV3L1 SURF4 SUV39H2 SWSAP1 SYNCRIP SYNE1 SYNJ2BP SYNPO2 SYTL4 SZRD1 SZT2 TACSTD2 TAF11 TAF12 TAF1B TAF1D TAF2 TAF3 TAF5L TAMM41 TANC2 TANGO6 TAPBPL TARS1 TARS2 TASOR TASOR2 TBC1D10B TBC1D14 TBC1D16 TBC1D2 TBC1D22B TBC1D31 TBC1D5 TBC1D9B TBCC TBKBP1 TBX3 TCEA1 TCF25 TCP1 TCTA TDP1 TDRD3 TDRD7 TEAD2 TEK TENT4B TERF1 TERF2IP TET3 TFB1M TFB2M TFCP2 TFDP1 TFEB TFIP11 TFPI2 TGFB1 TGFB2 TGFBR2 TGIF2 THADA THAP11 THAP2 THEM6 THRAP3 THUMPD3 THYN1 TIGAR TIMM17A TIMM22 TIMM23 TIMM23B TIMM9 TIMP2 TIPIN TIPRL TIRAP TLE4 TLE5 TLK2 TLR6 TM2D1 TM7SF2 TMBIM6 TMED5 TMED9 TMEM109 TMEM117 TMEM147 TMEM14A TMEM161A TMEM177 TMEM181 TMEM219 TMEM222 TMEM234 TMEM25 TMEM259 TMEM260 TMEM268 TMEM35B TMEM39A TMEM47 TMEM50A TMEM59 TMEM64 TMEM68 TMEM69 TMEM70 TMEM81 TMEM97 TNNC1 TNS1 TNS2 TNS3 TOMM22 TOMM40 TOMM6 TONSL TOP1MT TOP2A TOP2B TOP6BL TP53RK TPCN1 TPGS1 TPRA1 TPRG1L TPRKB TPST1 TRA2A TRAIP TRAK2 TRAPPC10 TRIM16 TRIM2 TRIM27 TRIM39-RPP21 TRIP10 TRIP4 TRIR TRMT1 TRMT10C TRMT112 TRMT13 TRMT44 TRMT6 TRMT61B TRNAU1AP TRNT1 TRPM4 TSC1 TSFM TSLIG2 TSN TSR2 TTBK2 TTC13 TTC23 TTC27 TTC5 TTC7B TTK TTL TTLL12 TUBD1 TUBGCP4 TUFM TULP3 TXLNA TXNDC12 TYRO3 TYW2 TYW3 UBA2 UBA52 UBAP2L UBC UBE2E1 UBE2H UBE2I UBE2V2 UBFD1 UBIAD1 UBL5 UBP1 UBQLN4 UBR1 UBR4 UBR5 UBTF UBXN11 UBXN6 UCHL1 UCP2 UMPS UNC119 UNC93B1 UPF1 UPF2 UPF3A UPP1 UPRT UQCC4 UQCC6 UQCRB UQCRC1 UQCRC2 URB2 URGCP URI1 UROD USE1 USP1 USP16 USP24 USP25 USP3 USP36 USP39 USP42 USP46 USP48 USP7 USP8 UTP14A UTP14C UTP15 UTP20 UTP6 UXT VAMP1 VAMP2 VARS1 VCPKMT VDAC1 VDAC3 VDR VIRMA VMA12 VPS18 VPS4A VRK2 WAC WARS1 WBP4 WDCP WDFY1 WDR12 WDR25 WDR36 WDR45B WDR46 WDR47 WDR54 WDR75 WDR82 WDR91 WDSUB1 WDTC1 WFDC1 WIZ WNT10B WNT9A WRAP53 WSB2 XAB2 XK XPA XPO1 XPO5 XPOT YARS2 YIF1B YJEFN3 YME1L1 YY1 ZBED11 ZBED4 ZBTB12 ZBTB24 ZBTB34 ZBTB43 ZBTB48 ZBTB9 ZC3H12A ZC3H13 ZC3H15 ZC3H18 ZC3H3 ZC3H8 ZCCHC4 ZCRB1 ZDHHC3 ZFAND6 ZFP36 ZFP36L1 ZFR ZHX1 ZHX2 ZMYM6 ZNF106 ZNF107 ZNF142 ZNF202 ZNF213 ZNF22 ZNF222 ZNF226 ZNF251 ZNF254 ZNF268 ZNF277 ZNF30 ZNF317 ZNF319 ZNF331 ZNF337 ZNF34 ZNF358 ZNF432 ZNF468 ZNF485 ZNF507 ZNF518A ZNF530 ZNF532 ZNF558 ZNF561 ZNF562 ZNF567 ZNF586 ZNF609 ZNF622 ZNF623 ZNF629 ZNF644 ZNF653 ZNF672 ZNF687 ZNF689 ZNF696 ZNF706 ZNF710 ZNF74 ZNF747 ZNF765 ZNF770 ZNF823 ZNF830 ZNF84 ZNF860 ZNF875 ZNRF3 ZRANB1 ZSCAN12 ZSCAN21 ZSCAN29 ZSWIM5 ZUP1 ZWILCH ZXDB ZXDC
